Paper: PMC11437441
Source: Rummagene, which extracts columns of genes from supplementary tables. Genes are given as human symbols even where the study used another organism, and not in the table's order.

Column: viruses-16-01383.nxml-Table_1-Gene
Genes (8): IRF9, JAK1, STAT1, BAX, BCL2, GAPDH, STAT2, TYK2
